Gene lists read by software from the paper's tables and supplementary files (Rummagene). Names were converted to human gene symbols, whatever the organism studied; row order is not kept.

Genes (33): ADNP, AMD1, ATP13A3, BCLAF1, CCNL1, COA1, CTNNB1, CUL4A, CYB5B, FMC1-LUC7L2, GNB1, GSPT1, H3-3B, LUC7L2, MGAT5, NKD1, OAZ1, OCA2, OGT, PCMTD2, PKM, PPP4C, PTBP1, PUM2, SFPQ, SGSM3, SLC39A14, SLC7A6, SNX5, SON, TM7SF3, TTC3, USP34
Column: 13046_2024_3139_MOESM2_ESM.txt--H19

Paper: PMC11299361
